Paper: PMC13717440
Gene lists read by software from the paper's tables and supplementary files (Rummagene). Names were converted to human gene symbols, whatever the organism studied; row order is not kept.

Column: Table1.docx-3-Target_Gene
Genes (10): TP53 INS IL6 AKT1 IL1B ESR1 EGFR TNF STAT3 JUN
